Gene lists read by software from the paper's tables and supplementary files (Rummagene). Names were converted to human gene symbols, whatever the organism studied; row order is not kept.

Genes (511): ABHD6 ABITRAM ABLIM3 ACAP2 ACKR2 ACSL6 ADCYAP1 AGPAT1 AHCYL1 AHCYL2 AIDA AIF1L AKAP9 ALDH1A2 ALDOA AMD1 AMER1 ANKIB1 ANKRD12 ANKRD13A ANKRD44 ANKS1A ANO3 AP3B1 APPL1 APPL2 ARHGAP12 ARHGAP31 ARHGAP42 ARHGAP5 ARHGEF12 ARHGEF18 ARID1A ARID4B ARK2N ARSK ASB16 ATF7IP2 ATP10D ATP1B1 ATP2B1 ATXN2 AZIN1 B4GALT6 BAZ1A BAZ2A BBX BDKRB2 BDNF BEAN1 BIRC6 BLMH BMPR2 BRD4 BZW1 C11orf87 C21orf91 C2CD2 CAB39 CABLES2 CACUL1 CADM1 CADM2 CAMSAP2 CAMTA1 CANX CAPN2 CASKIN1 CASP3 CCDC126 CCDC88A CCNE1 CCP110 CDC42SE2 CDIN1 CDK17 CDK19 CDK6 CEMIP2 CEP128 CEP350 CHD9 CHGB CHM CILK1 CLCC1 CLEC3A CNOT6L CNTNAP2 COCH COQ10A CRLF3 CSE1L CSGALNACT1 CSMD1 CSNK1G3 CSRP1 CTNND1 CTSF CTTNBP2NL CYP4F11 CYYR1 DAAM1 DAB2 DAZAP1 DCAF10 DCDC2 DCP2 DEDD2 DENND1B DENND6A DGKI DICER1 DKK2 DLG1 DLG2 DLGAP4 DMRT2 DMRT3 DOCK8 DOK4 DOLPP1 DUSP8 DYRK3 E2F5 E2F6 E2F7 EBF2 EDIL3 EFCAB14 EGLN3 EGR2 EHBP1L1 EIF5A2 ELOVL2 EMP1 EOGT EPHA5 EPHA7 ERG ESRRG EXOG EXPH5 EYA4 FAM117B FAM120AOS FAM124B FAM167A FAM220A FAM53B FCHO2 FGF9 FGL2 FLVCR2 FMNL2 FNBP1L FNDC1 FNDC5 FOXJ2 FRMD3 FRY FRYL FURIN FXYD6 GABRA1 GALNT1 GALNT16 GBP3 GDPD1 GFM1 GFOD1 GFPT1 GMFB GOLGA6A GOLPH3L GPCPD1 GRIA3 GRIP1 GTF2A1 GTPBP1 GXYLT1 H3-3B HAS3 HECTD1 HERC6 HERPUD2 HIC1 HLA-DQA1 HLF HLTF HMGB1 HMGCLL1 HNRNPDL HOMER2 HSPH1 IFIT3 IGF1R IKZF4 INPP5A INSYN2A ITPR2 JPH4 KCNA6 KCND1 KCNJ10 KCNJ16 KCNMB2 KDM3B KDM4A KDM5B KERA KHDC4 KIAA1549 KIAA1549L KIDINS220 KIRREL1 KIT KLF11 KLF12 KLHL29 KPNA4 LCA5 LGR4 LHFPL2 LINGO2 LIX1L LMTK2 LRRC20 LUC7L3 LUZP1 LUZP2 MAN1A1 MAP3K1 MAPK10 MAPKAPK2 MAPRE1 MARK2 MBNL2 MBTPS2 MCU MEF2C MEGF9 MEMO1 METAP2 MIER3 MINAR1 MITF MPC1 MPIG6B MPP1 MPZL1 MS4A13 MTMR10 MXD1 MYBL1 MYEF2 MYO1C MYO1D NATD1 NAV2 NBEA NBR1 NCK1 NCKAP5 NCOA3 NCOA7 NCOR2 NECAB3 NEK7 NETO1 NEUROD1 NEUROD4 NF1 NFAT5 NFATC2 NFATC2IP NFIC NMNAT2 NOVA1 NPTN NR3C1 NR6A1 NUAK2 NXT2 OSBPL6 PALM2AKAP2 PARVB PASK PATL1 PBX2 PCDH19 PDCD6 PDGFA PGR PHC3 PHOX2B PHTF2 PIAS2 PICALM PIP4P2 PLA1A PLCB1 PLEKHA5 PNKD POGLUT3 POU2F2 PPARGC1A PPP1R12A PPP6C PRADC1 PRDM1 PREP PRKAA1 PRKCA PRKCB PRKCE PRPF38B PRR16 PSD2 PSMD11 PTGFRN PTN PTPN2 PTPN4 PTPN5 RAB31 RAB5B RAB8B RABGEF1 RAPGEF5 RAVER2 RB1 RB1CC1 RBBP7 RBMS3 RBPJ RBPMS RCHY1 RCOR2 RDX RFX5 RFX7 RGS7BP RHOBTB1 RHOT1 RHOU RIC3 RICTOR RNF138 RNF150 RNF34 RNF44 RORA RPAP1 RPRD1A RRAGB RREB1 RRM2B RSBN1 RSPO4 RTN3 RWDD4 SACS SALL2 SBSPON SCAI SCN3B SCN9A SECISBP2L SEPTIN8 SEZ6L2 SGCD SGCG SH3D19 SHROOM2 SIGLEC7 SIK1 SIM1 SIPA1L2 SIX2 SIX3 SIX4 SLC12A2 SLC12A5 SLC15A1 SLC16A14 SLC16A2 SLC16A6 SLC1A2 SLC1A5 SLC25A17 SLC35A4 SLC35F1 SLC38A2 SLC43A2 SLC46A3 SLC6A9 SMYD2 SNAP25 SNRK SNX25 SOCS3 SON SOX6 SPAG9 SPATA13 SPOCK1 SPOCK2 SPRY3 SRC SS18 SSR3 STAC STARD4 STK38 STK40 SWT1 SYNDIG1 SYT1 SYT4 TANC2 TAOK2 TBC1D22B TBCE TBKBP1 TBX18 TCF12 TCTN3 TDRD7 TEK TENT4A TERB2 TET1 TFAP2A TFAP2C TGFBR2 TIAM1 TJP1 TLCD5 TMED10 TMEM100 TMEM245 TMEM33 TMF1 TMPO TMSB15B TMTC1 TNS1 TP53INP2 TPK1 TRIB1 TRIM2 TRIM33 TRIM66 TRIM8 TRMT10A TRMT6 TRPC6 TSC22D3 TSNAX TTC9 TULP4 TYRP1 UBE2G1 UBE2I UBE2K UBE2Q1 UBE3C UGP2 UHMK1 UNC79 URB2 USB1 USP12 USP13 USP25 USP30 USP36 VASH2 VOPP1 VSIG1 VTI1A WBP1L WDFY4 WIF1 XPO7 XRN1 YIPF5 ZBTB21 ZBTB39 ZBTB44 ZBTB7A ZC3H6 ZDHHC9 ZFP36L2 ZFYVE16 ZMAT4 ZMYM2 ZMYM5 ZMYND11 ZNF217 ZNF22 ZNF326 ZNF343 ZNF367 ZNF516 ZNF608 ZNF646 ZNF710 ZNF770 ZZEF1
Column: PATH-245-387-s006.xlsx-miRNA_targets-Unnamed_2
Caption: miR‐137, two for miR‐572, 84 for miR‐1179, and 96 for miR‐3150b (supplementary material, Table **S7**)  Table S7. Predicted targets of miR‐10b, miR‐129‐2, miR‐137, miR‐572, miR‐1179 and miR‐3150 identified by miRDB, miRanda, miRMap, RNAhybrid and Targetscan. Target scores from miRDB are shown  Click here for additional data file

Paper: PMC6055722
